Source: Rummagene, which extracts columns of genes from supplementary tables. Genes are given as human symbols even where the study used another organism, and not in the table's order.

Genes (79): ADAMTS3, AGAP2, AHI1, BACH2, BATF, BTNL2, CBLB, CD40, CD58, CD69, CD86, CENPO, CIMAP1B, CLEC16A, COPB1, CXCR5, CYP24A1, DDAH1, DKKL1, ELMO1, ERG, ETS1, EVI5, FCRL1, GALC, GC, GEMIN2, GFI1, HAL, IFNGR2, IL12A, IL2RA, IL7R, ILDR1, INAVA, IQCB1, IQGAP1, L3MBTL3, LPIN3, LPP, LRP2, MALT1, MAPK1, MAZ, METTL1, MMEL1, MPV17L2, NADSYN1, NCOA5, NDFIP1, NDFIP2, PDE3B, PHGDH, PITPNM2, PLEKHG5, PXT1, RGS1, RGS14, RPS6KB1, RRAS2, SLAMF7, SLC2A4RG, SLC30A7, SLC44A2, SLC9A8, SP140, SPON1, STAT3, TAGAP, TET2, TIMMDC1, TNFSF14, TOP3A, TSBP1, TSFM, VMP1, ZBTB38, ZFP36L1, ZMIZ1
Column: Table_1.DOCX-0-Gene
Caption: selected common variants, we generated the final gene reference list for the present study (**Supplementary Table 1**)  Click here for additional data file

Genes (15): ADAMTS3, ANKRD55, CD86, EVI5, GC, IL2RA, MALT1, MMEL1, STAT4, TET2, TOP3A, TRAF3, TSBP1, TYK2, WWOX
Column: fgene-10-00573.nxml--Gene
Caption: the 14 low-frequency variants with parent-child transmission and on the new variant of ADAMTS3 (**Table 5**)  Selected rare variants in the cohort of 120 unrelated multiple sclerosis patientsADAMTS3ANKRD55C6orf10CD86EVI5GCIL2RAMALT1MMEL1STAT4TET2TOP3ATRAF3TYK2WWOX

Paper: PMC6607989
